Paper: PMC12427106
Source: Rummagene, which extracts columns of genes from supplementary tables. Genes are given as human symbols even where the study used another organism, and not in the table's order.

Column: 40104_2025_1230_MOESM4_ESM.xlsx-S4A_snoDB_S_aureus_summary-Unnamed_8
Genes (5): GTF2A1, RPL27A, RPL5, EIF4A2, TAF1D

Column: 40104_2025_1230_MOESM5_ESM.xlsx-S5A_hmisc_snoRNA_mRNA_SA-Unnamed_1
Genes (551): MOCS1, TRABD2B, EPS8, CEP120, CHSY1, ENKUR, RNF145, FCAR, DHX34, VAT1L, ZFAND4, ZBTB11, ARID5A, SLC6A2, DENND3, ISYNA1, GTF2B, SKIL, CCPG1, USP3, CCDC112, XIAP, USP15, SLC16A12, SH2D3C, MIER1, WDR33, STXBP3, CHST15, AKAP13, PIK3R6, WIPF1, VAV1, SLC16A3, PKDCC, SDS, PNRC1, FBRS, ARID4A, STAU1, XPO6, SLA, SEMA5A, SNX18, AFF4, RLF, FGD4, XAF1, SUSD6, CD69, ZNFX1, VPS13B, UBR1, CCNT1, FRG1, CFD, MOCOS, TMEM154, SLC6A9, SMG1, FHIP1B, BCL6, SENP2, RNF149, HERC1, JAML, UAP1, GAB3, IL6R, MAML2, PRKAA1, PARM1, SLC16A6, IFNAR2, LITAF, MCL1, MOB1A, IFIT2, HRH2, ARSI, TNFRSF1B, UBAP1, NFIL3, PARP11, ITGB7, IER5, PRODH, DAGLB, VCPIP1, RNF150, USP34, IP6K1, TCP11, MRPS15, VNN2, IL10RB, IMPG2, FYB1, NIPBL, TLE3, PSMB8, BRAF, FCGR3A, OVGP1, CASP7, PSEN1, PIK3AP1, XRN1, SSH2, EP300, RNPEP, RUFY4, OLFM4, NAB1, IRS2, ATF7IP, NFKB2, STAT2, BASP1, PAPOLG, EZH1, A2M, FAM167B, GPR4, AOAH, RASA2, KLHL8, WASHC4, TMEM156, ACSL4, ABCA13, IL1R2, MTMR9, SF3B1, IFNGR2, IQSEC1, SBNO1, SBNO2, ADGRE3, PELI1, HECW2, TRPV6, KAT8, MARCKS, TIAM2, BACH2, KDM4A, MEGF9, NFE2, PARP9, SP4, STX6, KCNQ1, TSPAN2, CHST11, ANTXR2, IGHMBP2, TRIB1, MYBPH, PXK, S100A9, BATF3, NHSL2, BCL3, BCLAF3, PTX3, CDC6, CYLD, IL10RA, CCNJL, RILPL2, DOK3, STX11, TREML2, TSC22D3, BANP, CHD1, TGM3, TG, KMT2E, CREM, PPP1R12A, TBC1D23, RIPOR2, RFLNB, ERO1B, UPP1, KCNJ16, IFIH1, RICTOR, FEM1C, RAPGEF1, RPP25L, CDHR5, PIAS1, AUH, RELB, MKNK1, CYTH4, CCRL2, NDEL1, NYX, R3HCC1L, COP1, STK17B, ST3GAL3, GPCPD1, NIN, CRISPLD2, AMPD3, NCF1, PNISR, DTX3L, IRF7, FOSL2, WTAP, C5AR1, NME4, FGFR1OP2, CCDC186, PHF1, G0S2, SLC45A4, SLC22A1, RAF1, DDR2, CCNL2, JAK2, TDRD7, CNOT6L, HIP1R, RXRA, RC3H2, TNFAIP6, MORC3, FAM234A, MB21D2, FIP1L1, EHD1, TENT2, TEC, OMG, GNAL, NKTR, TRANK1, STK38L, BTG2, EMB, SLC25A19, HIC1, PGLYRP4, FAS, UBE2L6, ZNF143, ICAM3, OSCAR, BST1, UBE2W, FOXS1, TBC1D14, MYD88, TCIRG1, SAMD9, CD80, LIMK2, MIER3, USP32, FCHO2, HCK, LPIN2, LYN, CNN2, ST8SIA4, UBA7, ATXN1, PTPRJ, STOX1, BACH1, PTK2B, ITM2C, RASSF2, NFAM1, ZNF292, TTC33, XCR1, GPX3, PIK3R5, ATAD2B, DIXDC1, RNASE10, OSCP1, LY96, LST1, ADAM8, BTBD8, SEMA4D, DACH1, GABARAPL1, IRF9, JUNB, STAT3, PREX1, NAIF1, HERC6, SNX20, ANKRD22, TNFRSF1A, DUSP6, KIAA0513, BAZ1A, SP3, NYNRIN, IL1RN, KLF17, PBX2, LTB, CASP4, ECE1, SLC2A9, SELL, TAP1, S1PR4, DEF8, ADAMTS18, PPP1R3B, BRF2, SLC66A2, DDX3X, CD53, ADAR, ISG15, ENTPD1, MR1, ZDHHC18, CXCR1, THEMIS2, FZD8, DUSP16, TAPBPL, IL2RA, STON2, BTG1, GRB2, MXD1, CYTIP, RUBCNL, RIGI, RHBDD2, PXN, TRAF3, SIGLEC8, PSPC1, ADORA2A, CXCR2, ZSWIM5, SAG, SRGN, IPMK, CD82, DEDD2, IFIT3, IL1RAP, ZNF839, RAB3GAP1, PHF21A, GSAP, CD244, IL13RA1, GPBP1, DGAT2, YIPF4, LCP2, GRIPAP1, ABCA6, SOX15, MYLIP, GPAT3, RNF144B, FGF1, RAB27A, PHACTR2, PROK2, GSTM2, FNBP4, THBD, IFNGR1, TNIP1, CLK4, KDM5A, IRF1, PSMC3IP, HERC5, PSMB9, CEBPB, DMXL2, MGAM, MAP3K2, AFF2, VASP, PHF12, CREB1, TRPC5, FBXL5, FITM1, FADS3, CSF2RB, KMT5B, NMI, RAB8B, IL18RAP, MIDN, PCF11, HSD11B1, RBKS, SLC2A3, ZFAND3, CREBBP, TMEM140, MX1, SYS1, SAFB, CYRIB, TNFSF14, OR52B2, PDE4B, FMNL1, CPB2, CHI3L1, SDSL, IGSF6, PARP12, TARM1, PSTPIP2, MMP25, STEAP4, PTBP2, FGR, IL2RG, TRIM56, SLC22A14, SWT1, FBXO38, ETS2, HELZ, MYRFL, SLCO4C1, LRRK2, ZNF263, TAPT1, BRWD3, SDCBP, CD300A, KLF10, AKIRIN2, HSH2D, FAM8A1, KDM7A, PLB1, SLC13A5, SAT1, SNAPC1, GAPT, C5AR2, USF1, CHIC2, TREM1, UBE2B, UPF2, IL22RA2, NLGN3, ARG2, WHAMM, CSGALNACT2, TNFRSF8, FAM107B, FAP, TMF1, ACVR1B, NFKB1, SERPINB4, WLS, NCF4, FGD3, KMO, VOPP1, MARCKSL1, OCSTAMP, ELL, TANK, TUT7, ZNF148, ALPK1, ISG20, SOD2, NAIP, CASS4, ARID3A, NABP1, GAB2, SLAIN1, EPG5, ST7L, CCR1, DUSP15, STAM2, EVI2B, CREBRF, MCTP2, JMJD1C, MED12L, SENP7, CDS2, CD81, B2M, SORBS3, ZNF614, GOSR1, ADGRG3, TCN1, CDKN2AIP, CD101, ADAM19, R3HDM4, CWC22, RAB3IP, BIRC3, PTAFR, RASGRP4, E2F2, DDIT4, RHOH, CCL16, CRKL, KPNA1, DENND5A, NIBAN1, IL18R1, RETREG3, SNN, MLXIP, KDM6B, VSIR, ARID4B, ANKRD12, TDRD10, RNF24, GPR84, AGBL3, CD55, IFITM1, CORO6

Column: 40104_2025_1230_MOESM5_ESM.xlsx-S5B_hmisc_snoRNA_mRNA_SC-Unnamed_1
Genes (673): GADD45B, SRGN, EVI2B, SF3B1, WDR5B, UPF2, N4BP1, DDX25, CYLD, SCG3, DHX34, MOCS1, PLA2G7, NAIF1, CBS, PCYOX1L, PIK3AP1, TREM1, CD38, BRAF, HJURP, ZMYM5, SAFB2, PCK2, MMP25, DEDD2, CHAF1A, USP3, CYP3A4, SWT1, RNF149, MX1, KDM7A, CD40, XCR1, CCNL2, IFNAR1, LMAN2L, E2F2, PDE4B, IQSEC1, PTBP2, ARL14EPL, FAM53A, RNF24, TNFAIP6, FAM184A, WASHC4, GPR160, SLC46A2, STX11, SLCO5A1, FHIP1B, VSIR, NIN, STX1B, PPP1R10, MCF2L2, ANKRD12, RBBP6, PSTPIP2, PLXNA1, CD72, DAGLB, PARM1, TXNIP, CD300LF, SGCA, PYGM, PLD2, IGSF6, ATP6V0D2, PSMC3IP, TESK1, ALOX5, ISG20, SNN, WLS, REL, SERPINB2, SYT16, CCDC136, PC, CPB2, DNAJB1, IL22RA2, WTAP, POLB, CDA, AURKA, NFKB1, PKMYT1, FAM167B, GSAP, KIF14, SLC2A3, JAML, FAP, NKTR, AFF2, HINT2, CCRL2, BST1, REC8, BIRC3, BTG1, PCF11, RLF, TGM3, VCPIP1, RASSF2, TRMT13, HERC1, HRH2, SLC45A4, AURKB, TNS4, GRB2, OVGP1, TGIF2, TMEM140, SUSD6, ACTA2, ARRDC4, DDIT4, KMT2E, CRKL, ZFYVE28, SERPINE1, SH3BP2, RABGEF1, DIXDC1, LUC7L3, RELB, MOB3C, CCDC186, FGD3, SAMD9, IFITM1, ZNF207, SLC22A1, COX19, ACSF2, CCNJL, SLC25A35, ICAM5, CD82, SPATA6L, SENP7, SDS, SLC25A19, ACVR1B, ATAD2B, AXDND1, CCM2L, ERO1B, ALPK1, SHCBP1, ARID3A, CSF2RA, FAM8A1, ZC3H12C, USP18, SEMA4D, DDIT3, CD244, ADAM19, MCM2, CREM, INHBA, IL10RA, NABP1, NOS2, ZNF12, EPS8L1, ASF1B, DNPH1, P2RY13, SPIC, JMJD1C, TMF1, DCLRE1C, H2BC11, H2AC6, UBA7, SLC22A14, STX4, CXCR2, TSPAN33, CYP3A5, TMEM156, H3C3, ACVRL1, RAPGEF6, PXN, ZNF507, IFIH1, MB21D2, CD80, PECAM1, MYLIP, KDM3A, RBKS, SIRT1, HERC6, BCL6, DMD, PARP11, USP50, GNG4, RUBCNL, ZNFX1, USP15, IFIT3, FOXM1, IL10RB, ELL2, UNG, PTGIR, PNISR, TMEM88, ANTXR2, AQP9, RNF122, IL1RAP, CEBPB, PROK2, EPG5, IMPG2, LILRA4, TCN1, BIRC2, HAAO, GPCPD1, ITGB5, GANC, KCNJ16, ORC1, ADH5, LYST, ANKRD33B, TNIP3, IL1R2, S100A9, CDC20, SCNN1D, SLC8B1, CFAP54, RUFY4, HEXIM1, RILPL2, LYN, BLNK, H2BC15, ICAM1, FNDC10, TIGD7, LRIF1, SLC7A11, OSCAR, FMNL3, SIGLEC8, MIER3, TRIB1, RAB8B, FSCN1, BBS10, DIRAS3, KLF17, TTYH1, FNIP1, MSS51, BTG2, NFKB2, ECE1, BACH1, TSC22D3, ZFC3H1, FGR, KCP, FCGR3A, FGL2, BUB1, VAT1L, DUSP16, REM2, GSTM2, SLC6A2, TEC, TRAF3, ABCG1, ALPL, LONRF3, NINJ1, LIMK2, C1R, CMYA5, MYBPH, PCOLCE, TARM1, CREBBP, SAFB, SERPINC1, CDK1, ARHGAP24, VCAN, PRODH, UPP1, TNFRSF1A, PSPC1, RBM43, SORCS2, DMXL2, CD69, GTF2B, TLL2, CNTRL, MSRB2, DUSP6, KLRB1, RASA2, GGT5, CD101, MAML2, SAG, SELL, TENM1, ARG2, BRF2, GPR52, MED12L, ZFAND4, FEM1C, VEGFA, SP4, PNRC1, DOK3, PREX1, IRF1, MYNN, SCN2B, PBX2, RIPOR2, KCNJ2, RASGRP4, TSPAN13, CGREF1, CYP27A1, ADAMTS7, IRF9, ZBTB37, SLC2A6, NUFIP2, FBRS, TAPBPL, IER5, RBP4, KLHL8, CXCL13, TNFSF15, KLF10, TRAF1, ZBTB25, CCDC112, TICRR, LRFN1, IFITM3, H1-5, SOD2, SLC6A12, XIAP, OLFM4, NIBAN1, IL18RAP, CHI3L1, TBC1D2B, NR4A3, CCNT2, STX6, PPP1R18, PPP1R3B, CD274, TM4SF18, GAB3, CDCA5, RNF41, ACSL6, RAB38, IL2RA, NLRP12, MCM4, SPTBN5, IFNG, RESF1, C5AR1, CYP27B1, MIDN, KCNJ12, ABTB2, CXCR1, PPP1R3E, MORC3, ANKRD42, MYO18A, NFE2, FAS, PTAFR, ALDH1A1, ADORA2A, JAK2, CSF1, ETS2, IFIT2, IGF1, HIVEP3, UHRF1, CHST11, PCP4L1, DTX3L, TYMS, SP140L, CREBRF, RIC1, MIER1, INTS6, DRD1, NME8, LRP2BP, RBBP9, FNBP4, IL18R1, CD55, GPR4, ICAM3, STON2, BRWD3, BUB1B, NFAM1, PELI1, PLSCR1, HECW2, E2F8, SBNO2, CHD1, IFNAR2, CD81, KMO, IL12B, SELENBP1, PIP5K1A, TRIM56, NYX, ZNF292, ARMH2, TNIP1, SMG1, EEF1A2, THEMIS2, IRAK2, SH2D7, PLB1, IL1RN, IKBKB, ZNF304, MED13, RETN, ATXN1, ELAPOR1, CASP4, PHF1, INSM2, PLEKHO2, SCAI, H3C8, FITM1, PARP14, NDEL1, KHDC4, IL17REL, C5AR2, PRSS36, OAS2, ITM2C, NFKBIE, WSB1, NME4, PM20D2, GPBP1, ASTL, ZBP1, EMILIN1, STMN1, FBXO38, CDS2, FOXS1, ST7L, ARID5A, HERC5, CCDC17, MKNK1, CDH17, RNPC3, CDS1, ELL, FGGY, ACY1, SLA, P2RY14, GPNMB, LIX1, NLGN3, BAZ1A, LTBP2, SERPINB4, GSTM1, FOLR2, CLK4, AFF4, IL3RA, LRRK2, RHOH, MXD1, RAB3IP, VNN2, POU2F2, BBC3, RIGI, BASP1, FMNL1, TREML2, BATF3, MYO10, SLC16A12, CLEC4E, IL23R, BDH2, CREB1, DAPP1, MARCKS, TRANK1, MCM5, MICAL3, PTPRJ, ZNF614, CCPG1, SLC29A1, EMB, CDHR5, HIP1R, USP25, AOC2, PDXK, ST3GAL6, KIF22, AOAH, SLAMF8, MYD88, EIF2AK2, RICTOR, GRIPAP1, TBC1D8, FFAR2, SERTAD1, ENKUR, MR1, RNASE10, CCNF, SOCS3, GBP5, VMP1, FYB1, RIMBP2, ARID4A, BCL2A1, CDCA8, TUT7, FNDC4, KLF7, PHF12, PGLYRP4, SMUG1, IRF7, BCL3, GTF2IRD1, DENND11, ITGB8, SH2B2, MEGF9, SLC13A5, S100A8, TANK, GCNA, NAIP, HORMAD1, ZBTB46, TYK2, YIPF4, MCEMP1, CELF5, MCTP2, SSH2, LPAR1, ZNF274, DGAT2, MARCKSL1, PTX3, CXCL8, UPB1, ALCAM, ZNF263, ITGB3, TIAM2, CELSR2, MCL1, CCR1, ARL5C, HSD11B1, PHGDH, ANKRD22, SH2D3C, CFD, SAP25, DKK4, SPDYA, CELA2A, KNCN, B3GNT3, HCK, JUNB, KDM6B, DCSTAMP, SEMA4A, MKI67, CDKL2, MUC19, CDC42EP4, ARID5B, PIK3R6, EXD1, HES4, ETV1, TBC1D16, H1-3, ISYNA1, TMEM154, HSH2D, NYNRIN, MAP6D1, DENND5A, TCF19, NRG1, SHMT1, GCSAML, ISG15, OMG, CDKN2C, KIF2C, TNFAIP2, SNAPC1, NOD2, NHSL2, GPR84, NCF1, POLG2, NHSL3, TMEM151B, TG, ABCA13, PIK3R5, CCNB1, NFAT5, CLK1, BIRC5
